Paper: PMC10775544
Source: Rummagene, which extracts columns of genes from supplementary tables. Genes are given as human symbols even where the study used another organism, and not in the table's order.

Column: 12920_2023_1789_MOESM2_ESM.xlsx-Table_S1_Differentially_expres-Table_S1_Differentially_expressed_genes_of_the_two_prognostic_risk_group_in_the_TCGA
Caption: 1119 DEGs were identified in TCGA, including 564 upregulated and 555 downregulated (Additional file **2**)  Additional file 2: Table S1. Differentially expressed genes of the two prognostic risk group in the TCGA
Genes (1006): ABCA4, ABCG4, ABHD12B, ABO, ACER1, ACKR5, ACSBG1, ACSM6, ACTC1, ADAM18, ADAMTS1, ADAMTS15, ADAMTS2, ADAMTS20, ADAMTSL2, ADCY1, ADCYAP1, ADGRA1, ADGRB2, ADH7, ADORA2B, ADRA1A, ADRA2A, AEBP1, AFP, AGBL4, AGR3, AGRP, AGTR2, AIF1L, AKR1D1, ALDH3A1, ALDOB, ALOX15, ALPG, ALX1, AMER3, AMOTL1, AMTN, ANGPT4, ANGPTL1, ANGPTL7, ANKFN1, ANKRD7, ANO1, ANO3, ANXA10, AP1M2, APCDD1L, APLNR, APOBEC2, AQP1, AQP8, ARHGDIG, ARID3A, ASB10, ASB15, ASIC1, ASIC2, ASPG, ASPN, ASTN1, ATP12A, ATP13A4, ATP4A, ATP6V0A4, ATP6V1G3, AURKB, AVPR1A, AVPR2, AXDND1, B3GALT2, B3GAT1, BARHL2, BATF, BCO2, BIRC5, BIRC7, BLK, BMP10, BMP4, BMPER, BMX, BOLL, BRS3, BSND, BTN1A1, BTNL2, C11orf86, C12orf56, C14orf180, C17orf78, C1QTNF1, C1QTNF4, C1QTNF7, C22orf31, C6, C7, CA10, CA3, CA9, CABS1, CABYR, CACNA1E, CACNA2D1, CACNB4, CALCR, CALHM3, CALML3, CAMK1G, CAMK2A, CAMK2B, CAMKV, CAPN13, CASQ2, CBY2, CCBE1, CCDC177, CCDC183, CCDC80, CCL14, CCL19, CCL20, CCL21, CCL23, CCN5, CCNE1, CCR3, CCR9, CD177, CD1A, CD1D, CD300LG, CD7, CDC20, CDH10, CDH19, CDH26, CDH4, CDH9, CDHR1, CDK5R2, CDX2, CETN1, CFAP144, CFAP46, CFAP96, CFHR3, CFHR4, CHGA, CHRDL1, CHRM2, CHRNA4, CHRNB4, CHST8, CIDEA, CIMIP4, CKMT2, CLDN18, CLDN19, CLDN5, CLEC1B, CLEC2L, CLEC3B, CLEC4G, CLEC4M, CLIC5, CLRN3, CLSTN2, CMA1, CMTM5, CNBD1, CNDP1, CNGB3, CNR2, CNTFR, CNTN2, CNTN4, COL14A1, COL23A1, COL25A1, COL4A4, COL6A5, COL6A6, COLEC10, COLEC12, CORIN, COX7A1, CPA2, CPA3, CPA6, CPAMD8, CPNE6, CPXM2, CRHBP, CRISP2, CRISPLD2, CRLF1, CRTAC1, CRYGS, CSF3, CSN1S1, CSN2, CST1, CST4, CST5, CST9, CST9L, CSTL1, CT45A1, CT45A2, CT45A3, CT45A5, CT45A6, CT83, CTAG1B, CTAG2, CTRB1, CTSG, CTSK, CTXN2, CTXN3, CUZD1, CWH43, CXCL5, CXorf66, CYP11B1, CYP11B2, CYP24A1, CYP26A1, CYP2A13, CYP2A6, CYP2A7, CYP2C8, CYP4B1, DAW1, DBH, DCAF12L2, DCLK1, DCN, DCT, DDN, DEFA1B, DEFA6, DEFB103B, DEFB126, DEFB132, DES, DGKK, DIO3, DKK1, DKK4, DLGAP2, DLK1, DLL3, DLX1, DLX2, DMRT2, DMRTB1, DNAAF1, DNAJB13, DNAJC5G, DNASE1L3, DNMT3L, DOK5, DPT, DQX1, DRP2, DSCAM, DSG4, DUSP9, DYNC1I1, ECRG4, EDDM3A, EFEMP1, EFS, EGLN3, ELANE, ELFN1, EMP1, EPHA3, EPHA5, EPO, EPPIN, EPS8L3, ERICH4, ERN2, ERVFRD-1, ESR1, ESRRG, ETNPPL, F2RL3, F9, FABP2, FABP4, FABP6, FABP7, FAM163B, FAM181A, FAM24B, FAM47A, FBLN2, FBLN5, FBP1, FBP2, FBXO40, FCGBP, FCN2, FCN3, FDCSP, FER1L5, FERMT1, FEV, FGF19, FGF5, FGF7, FGF8, FHL5, FITM1, FMO2, FNDC5, FOS, FOSB, FRMD5, FRMD7, FSCB, FSHR, FSTL4, FSTL5, FTHL17, G6PD, GABRA2, GABRA3, GABRB1, GABRG3, GABRP, GABRQ, GAD1, GAGE1, GAGE12D, GAGE12J, GAGE13, GAGE2A, GAGE2B, GAGE2C, GAGE2D, GAGE2E, GAGE4, GAGE8, GALNT15, GALNT16, GALNT9, GALNTL5, GALNTL6, GALR1, GAP43, GAS1, GASK1A, GATA5, GCK, GDAP1L1, GDF2, GDF5, GEM, GFI1, GGT5, GGT6, GHR, GIP, GJA3, GJB5, GJB6, GLI2, GLS2, GLYATL3, GMCL2, GML, GNA14, GNG4, GNMT, GNRH2, GOLGA6A, GP5, GP6, GPBAR1, GPLD1, GPM6A, GPR119, GPR84, GPRC6A, GRHL3, GRID2, GSG1, GSG1L, GSTA5, GSTM1, GSTM5, GSX2, GTF2A1L, GTSF1, GXYLT2, GYPE, GYS2, H3C7, H4C6, HAMP, HAND2, HAO2, HAPLN1, HAS2, HBB, HBD, HCAR3, HCRT, HCRTR1, HEMGN, HHIPL2, HHLA2, HMGA2, HMX1, HORMAD2, HOXC13, HOXD13, HPSE2, HS3ST4, HS3ST5, HSD17B13, HSPB2, HTN1, HTR1D, HTR4, IFIT1B, IFITM5, IGDCC3, IGF2BP1, IGF2BP2, IGF2BP3, IGFALS, IGFBP7, IGFN1, IL11, IL17F, IL1A, IL20, IL25, IL31RA, IL33, IL33R, IL4I1, IL7R, INA, INMT, INS-IGF2, INSYN2B, IQCF1, IQCH, IRAG1, IRGM, ISL2, ISM2, ITGA9, ITGBL1, IZUMO2, JPH2, JPH3, KAZN, KCNB1, KCNE1, KCNIP1, KCNJ4, KCNJ9, KCNK15, KCNK9, KCNMB2, KCNN2, KCNS2, KCNT1, KCNU1, KDM4E, KDM8, KIAA0319, KIAA0408, KIF2C, KIF5A, KIRREL3, KLK1, KRT20, KRT27, KRT3, KRT34, KRT37, KRT38, KRT7, KRT81, KRT83, KRTAP19-1, KRTAP19-3, KRTAP19-5, KRTAP2-1, KRTAP20-4, KRTAP3-2, KRTAP4-1, KRTAP5-11, KRTAP5-2, KRTAP6-3, LAMA1, LAMA2, LAMC3, LDHAL6B, LGALS14, LGALS9B, LGI1, LHFPL6, LHX8, LIN28A, LIN28B, LINGO4, LIPE, LIX1, LMX1B, LPA, LPO, LRP2, LRP4, LRRC43, LRRC4C, LRRC55, LRRC69, LRRN3, LTBP4, LTF, LUM, LUZP4, LY6G6D, LYPD1, LYPD2, LYPD4, LYVE1, LYZL4, MAGEA10, MAGEA2, MAGEA8, MAGEA9B, MAGED4, MAGED4B, MAMDC2, MAMDC4, MAMSTR, MAP3K15, MAP3K5, MATN3, MBD3L2, MBD3L5, MCEMP1, MDGA2, MEIOB, MEP1A, MEP1B, MFAP4, MFSD2A, MLN, MMEL1, MMP10, MMP12, MMP13, MMP20, MMP23B, MMP3, MMRN1, MOGAT2, MROH7, MS4A10, MS4A13, MS4A2, MTMR7, MTUS2, MUC5B, MUSK, MYADML2, MYBL2, MYF6, MYH11, MYH13, MYH2, MYH4, MYH6, MYH8, MYL3, MYL7, MYL9, MYMK, MYOCD, MYOD1, MYOZ2, NALCN, NCAM2, NDNF, NDRG1, NDRG4, NDST4, NEIL3, NELL1, NEUROD1, NEUROD4, NEUROD6, NEUROG3, NFASC, NGB, NGFR, NHLH2, NKAIN2, NKAPL, NKX6-2, NKX6-3, NLRP5, NMNAT2, NMUR1, NOS1, NOX1, NPAS1, NPB, NPBWR1, NPHS2, NPR3, NR0B1, NR4A1, NR4A3, NRCAM, NTF3, NTMT2, NTRK2, NWD2, NXF3, ODAM, OGN, OLAH, OLIG2, OLIG3, OMD, OPALIN, OPRK1, OPRM1, OPRPN, OR11A1, OR12D2, OR13A1, OR2AT4, OR2H1, OR3A1, OR4N4, OR56A5, OR5AK2, OR5C1, OR5M11, OR5M8, OR6B1, OR6C2, OR6C70, OR7C1, OR8A1, OR8B2, OR8G5, OTX2, OVOL1, OXT, P2RX2, P2RX3, PADI1, PAGE1, PAGE2, PAGE2B, PAK3, PANX3, PAX1, PCBP3, PCDH7, PCDHGB7, PCK1, PDE2A, PDE6C, PDHA2, PDZD4, PDZRN4, PEBP4, PEG10, PFKFB4, PGA5, PGC, PGR, PHACTR3, PHOX2B, PHYHIPL, PI16, PIMREG, PIRT, PKHD1L1, PKIB, PLA2G2A, PLAAT2, PLAAT5, PLAC9, PLBD1, PLCH2, PLN, PLPP4, PLSCR5, PLXNA4, PLXNB3, PMEL, PNCK, PNLIPRP2, PODN, POF1B, POMC, POPDC3, POTED, POTEG, POTEH, POU1F1, POU3F2, POU4F2, PPDPFL, PPFIA4, PPP1R1A, PPP1R1C, PPP1R3A, PRAME, PRAMEF13, PRAMEF9, PRDM9, PRELP, PRG2, PRIMA1, PRKAG3, PRKCG, PRKG1, PRM1, PRODH, PROP1, PRR23C, PRR35, PRR5-ARHGAP8, PRSS8, PSG1, PSG2, PSG7, PSG9, PTCH2, PTGDR2, PTGDS, PTGIR, PTGIS, PTGS2, PTH, PTH1R, PTHLH, PTPRN, PYGM, PZP, QPCT, RASL10B, RASL11B, RBM24, RBP2, RD3, REEP2, REG1A, REG1B, REG3A, REG3G, REG4, RETREG1, RFLNA, RFPL4B, RFX6, RGS11, RHBG, RHCG, RIMS4, RIPPLY2, RNF183, RNF212, RP1, RPL10L, RSPO1, RSPO3, RTL1, RUNX1T1, RXFP3, S100A7, SAA1, SAA2, SACK1A, SCARA5, SCN1A, SCN7A, SCNN1A, SCNN1G, SDS, SEC14L3, SELE, SELENOV, SELP, SERPINB2, SEZ6, SFTPC, SGCA, SGCD, SH3GL2, SHANK1, SHC4, SHISA3, SHOC1, SHOX2, SKA1, SLC10A1, SLC10A6, SLC16A14, SLC1A6, SLC1A7, SLC22A1, SLC22A17, SLC22A8, SLC24A5, SLC25A47, SLC26A9, SLC2A1, SLC2A7, SLC30A3, SLC30A8, SLC36A3, SLC38A4, SLC38A5, SLC39A2, SLC45A2, SLC46A2, SLC47A2, SLC4A1, SLC5A11, SLC6A14, SLC6A4, SLC6A9, SLC7A11, SLC9A3, SLC9A4, SLC9C2, SLCO2A1, SLIT3, SLITRK6, SLURP1, SMOC2, SMR3A, SMYD1, SNAI1, SNTG2, SOAT2, SOD3, SOHLH2, SORCS3, SOX2, SP5, SP9, SPANXA2, SPANXB1, SPANXC, SPATA21, SPATA22, SPATA31A1, SPATS1, SPDYC, SPHK1, SPINK4, SPINT3, SPMIP5, SPOCD1, SPON1, SPRR4, SPSB4, SPZ1, SRARP, SRD5A2, SRL, SSUH2, SSX4, ST18, ST6GALNAC5, ST8SIA3, ST8SIA6, STAB2, STEAP1, STEAP2, STEAP4, STH, STON1-GTF2A1L, SULT1C3, SULT6B1, SUSD2, SUSD5, SVEP1, SYNDIG1, SYNGR4, SYNPO2, SYT10, SYT2, SYT9, TAAR8, TAAR9, TACR1, TACR3, TAFA5, TAGLN3, TAL1, TAS2R1, TAS2R38, TAS2R60, TAT, TBPL2, TBX20, TCERG1L, TCF21, TCL1B, TDRD5, TEK, TENT5D, TEX101, TEX26, TFAP2B, TFF2, THBD, THBS2, THRSP, THSD7B, TIAM1, TIMD4, TINAG, TLL2, TMEM132C, TMEM132E, TMEM229A, TMEM52B, TMEM74B, TMIGD1, TNFRSF9, TNNC1, TNNI3K, TNNT3, TNP1, TNXB, TPSAB1, TPSB2, TREM1, TREML4, TREX2, TRGC1, TRIM16, TRIM42, TRIM49, TRIM6-TRIM34, TRIM63, TRIM67, TRIM71, TRIM74, TRIP13, TRNP1, TRPM6, TSPYL5, TSSK1B, TTC29, TTC36, TUBA3D, TUBAL3, TUBB2B, TXLNB, UCN3, UGT1A10, UGT1A7, UGT3A2, UGT8, UPP2, VCX, VCX2, VCX3A, VCX3B, VCY, VGF, VIPR1, VIPR2, VRTN, VWA3B, WDR86, WIF1, WNT7A, WNT9B, WSCD2, XDH, XKR7, ZBBX, ZCCHC12, ZDHHC15, ZFP42, ZFPM2, ZNF280A, ZNF366, ZNF735, ZSCAN1, ZSWIM5

Column: 12920_2023_Article_1789.nxml--Gene
Caption: STEAPs and overall survival (OS) rate of HCC patients. Following univariate Cox regression analysis, STEAP**1**  Cox analysis of STEAP family in the TCGA cohortHRSTEAP1STEAP2STEAP3STEAP4
Genes (5): HR, STEAP1, STEAP2, STEAP3, STEAP4

Column: 12920_2023_1789_MOESM3_ESM.xlsx-Table_S2_Differentially_expres-Table_S2_Differentially_expressed_genes_of_the_two_prognostic_risk_group_in_the_GSE14520
Caption: including 564 upregulated and 555 downregulated (Additional file 2: Table S1). Simultaneously, GSE14520 confirmed **3**  Additional file 3: Table S2. Differentially expressed genes of the two prognostic risk group in the GSE14520
Genes (39): AFP, AGR2, APOD, C7, CCL25, COL9A3, CPE, CTSK, CYP2A6, DEFB1, DUSP5, DUSP9, HIC2, HMGA2, HOMER1, ITIH5, KCNJ16, KRT7, LCN2, MGP, MMP12, MNS1, NMNAT2, NPTX2, OPRPN, PGBD5, PLBD1, PLN, PTH2R, RARRES1, REG1A, REG3A, SLC10A1, SLC22A1, SLPI, SPINK4, SPINT2, STEAP1, THBS4
